Gene lists read by software from the paper's tables and supplementary files (Rummagene). Names were converted to human gene symbols, whatever the organism studied; row order is not kept.

Genes (8): EGFR BRAF RET KIT ERBB2 MET ROS1 PIK3CA
Column: Table_1.xlsx-Mutation_in_intractable_cancer-Unnamed_0
Caption: cancer patients, and PIK3CA mutations mainly occurred in breast cancer and uterine cancer. ( **Supplementary Files 2**)  The frequency of the druggable gene alterations, including ALK, BRAF, BRCA1/2, CDK pathway (CDK4/6, CDKN2A/2B), EGFR, ERBB2, FGFR1/2/3, MET, PIK3CA, RET, and ROS, in different types of cancer  Click here for additional data file

Paper: PMC9995917
